Gene lists read by software from the paper's tables and supplementary files (Rummagene). Names were converted to human gene symbols, whatever the organism studied; row order is not kept.

Genes (5): CCL5, IL11, CCL17, IL15, CXCL10
Column: 41531_2024_707_MOESM1_ESM.pdf-2-MIP-1α

Genes (6): IL4, IL3, IL5, IL2, VEGFA, IL6
Column: 41531_2024_707_MOESM1_ESM.pdf-4-GM-CSF

Genes (1114): PPA2, MT-CO2, GOT2, COA6, ABAT, COX7B, MRPL43, TOMM40, RPIA, MTHFS, LDHB, TOP3A, PGS1, TAMM41, MRPS26, BAD, PARL, PDK3, KRT5, QTRT1, SLC25A25, TRMT2B, MRPL18, NARS2, CBR3, ACO1, PXMP4, STOM, SLC37A4, SLC25A28, RTN4IP1, ALDH6A1, TOMM40L, PREPL, GTPBP3, FH, PPOX, ACSL4, SUCLG2, SLC25A41, ALDH5A1, ADCK1, NLN, CYP24A1, MTG1, SCCPDH, DNAJC30, MTX2, GCAT, COA4, KARS1, VDAC3, GLRX2, PRELID1, STARD7, DNM1L, COX6A2, TOMM34, MRPL28, SPTLC2, NDUFS8, CYP11A1, GHITM, SDHA, MT-ND4L, MGST1, OBSCN, SHMT2, PCBD2, KGD4, MRPL10, SECISBP2, SARS2, SDHAF2, NDUFV3, PUSL1, ATP5ME, UNG, MTERF4, ABCF2, GLYAT, RMDN1, DECR1, ACSS3, NUDT2, NLRX1, ATXN2, MISO1, ATP5IF1, POLG2, MTIF3, HIGD2A, GRSF1, CRAT, HTATIP2, ATP23, ECHS1, CRYZ, FASTK, GPT2, MT-ND6, PHYH, NDUFA6, CARS2, L2HGDH, SLC25A14, MUTYH, TARS1, IMMT, COQ8A, SPATA19, TPI1, MPC1, COQ10B, PAK5, MFN2, PRDX4, SDSL, DAP3, COQ4, RDH14, IMMP2L, CLYBL, MECR, TMEM177, PDK1, SDHD, GDAP1, OXR1, DLAT, ACLY, DCXR, SUCLA2, SLC25A40, CYB5B, METTL17, COX10, PRODH2, PDP2, AIFM2, DARS2, ABCB8, PDK2, ECI2, TIMM44, TFAM, GRPEL2, FUNDC1, SCO1, NDUFB11, NFU1, NDUFB4, MAOB, SLC25A31, TRMT11, RDH13, SIRT3, MTRF1, PPIF, TIMM17A, FTH1, TRMT10C, PARK7, SLC16A7, BCAT2, EMC2, RNASEH1, COQ2, C1QBP, COX18, PRDX2, NGRN, MRPL3, SLC25A10, SLC25A48, PTPMT1, MRPS18A, AGK, CKMT1A, FHIT, SLC25A22, MRPL13, UQCC4, CMPK2, ABCB9, ELAC2, AURKAIP1, LETM2, GNG5, NEU4, REXO2, ASAH2, TMEM70, NDUFV2, ATP5F1E, MTRFR, XPNPEP3, GPD2, EEFSEC, MIX23, AARS2, MTARC1, STOML1, UQCRH, IBA57, MRPL24, RPS15A, MALSU1, MRPL11, ABHD10, FARS2, LYRM1, MIMS2, HSCB, EFHD1, MRPL20, LETM1, SLC25A21, CISD3, MMUT, DNAJC19, NUDT9, NDUFA5, ENDOG, ATP5F1A, SOD2, DMGDH, DNAJC15, ATP5F1C, PMAIP1, TCAIM, MTPAP, PDHX, TIMM50, COQ3, ARL2, DEPP1, P4HB, CMC1, RPL10A, MARCHF5, MSRB3, BAK1, TRAP1, NMNAT3, PEX11B, GOLPH3, RBFA, CYP27B1, FECH, NDUFB3, SLC25A18, LYPLA1, ME2, CCDC127, COX19, MTRF1L, OTC, CMC2, TMEM65, COMTD1, FAHD2A, LAMC1, COQ6, ALDH3A2, ACOX1, SIRT4, TACO1, MRPL36, IDH3B, OSGEPL1, UQCR11, IDH3A, PTGES2, SND1, COX20, GLDC, GRPEL1, MRPL44, SARDH, PRDX5, ME1, DELE1, YARS2, BCL2, COX5A, SERAC1, MRPS12, COASY, MRPL45, MUL1, PSTK, NIPSNAP3A, COA3, OSBPL1A, MT-ND3, OPA3, MTCH1, MRPS28, NNT, AMT, COX15, PITRM1, TOMM22, SLC25A30, MRPS34, ATPAF1, NDUFB7, METTL15, NIPSNAP2, POLRMT, PTRH2, TIMM8A, CLIC4, CYC1, ABCD1, ATP10D, METTL5, DNAJA3, DBI, CHCHD7, NDUFB10, PINK1, UQCRFS1, BDH1, RPL35A, COX4I2, ISCA1, CA5A, RIDA, RSAD1, ALKBH3, MT-ND5, PPWD1, PCCA, MCUB, FAM185A, PABPC5, NCEH1, MRPL19, TARS2, SLC25A15, TOMM20, ALAS2, PRELID2, SPRYD4, MT-ATP8, NUDT13, CPS1, MRPL30, PKLR, PYCR2, PTGR3, COXFA4, SCP2, AADAT, DDAH1, RAB32, TOMM5, LYRM7, PC, KMO, DHCR24, MRPL4, ACADM, SLC25A44, ATP5F1B, FAM162A, PGAM5, TRNT1, BNIP3L, OGDH, TUBB3, UCP3, BCKDHB, MRPS14, COX8C, MTG2, TRIT1, TEFM, MRPL37, MTFP1, MRPS16, MRPS25, NUBPL, RFK, PRDX3, LONP2, SFXN2, SDHAF1, RCC1L, AIFM3, MRPS18B, TUFM, AHCYL1, MRPL46, CPOX, BOLA1, MRPS22, COA7, ATP5PO, DLST, TXNRD1, CYB5R3, MICOS13, MRPL15, MRPL2, NDUFS7, PLGRKT, ACACA, ADCK5, RARS2, MRPS21, FASTKD1, CHCHD1, DGUOK, CLPP, UQCC2, SLC25A1, MRPL14, HINT1, MLYCD, IMMP1L, HK2, RDH11, AKR7A2, IDE, MRS2, ADHFE1, SLC25A16, UCP2, SFXN5, C15orf61, IDH2, ACSM3, ALAS1, RPL34, OAT, SLC16A1, HSDL2, ETFRF1, EARS2, RARS1, DMAC2L, NRDC, MTHFD1L, MAOA, COX4I1, PTPN4, COX7A1, PAM16, FUNDC2, OMA1, MFF, SFXN1, PHB1, IFI27, NDUFA10, LRPPRC, MTX1, MCRIP2, NME4, RAB35, ACO2, MRPL47, AK2, GATM, MRPL34, NDUFA1, MRPL22, SLC25A45, MRPL48, LDHD, ATAD1, APEX2, TRIAP1, ATP5PB, ACYP2, GUF1, AK4, COX6B1, BCL2L1, MRPL27, ATP5MC2, MRM3, HAGH, BAX, COX7C, TK2, EPHX2, COQ8B, TCHP, MMAB, ECH1, GLRX5, DNAJC11, SUPV3L1, HINT3, NAXE, CPT1A, ACAA2, HEMK1, TRMU, DMPK, OXA1L, MARS2, TIMM10, HDHD3, OXLD1, CHPT1, NDUFB6, GTPBP10, GPX4, MPC2, ATPAF2, SAMM50, SLC25A5, NDUFA2, MT-CO3, BLTP2, MTCH2, NDUFAF2, CAT, OGDHL, MCCC1, GLUD1, MRPL52, FBXL4, TIMM9, STX17, BID, MMACHC, GSTO1, COQ7, COA5, C6orf136, PTCD1, AKR1B10, CYP11B2, TMEM126A, FDX1, SEPTIN4, GFM2, FDXR, NDUFB9, HMGCS2, SLC25A37, FASTKD4, NDUFS6, DHODH, NUCB2, ACACB, QDPR, RECQL4, SLC25A17, PRDX6, SHMT1, HMGCL, SNAP29, DHRS4, SLIRP, NDUFAB1, MRPL21, TIMM22, LAP3, C2orf69, SFXN3, TMEM126B, COQ5, PDHB, MRPL16, NDUFS3, MRPS23, DIABLO, ECSIT, PDHA1, ACAD9, SUOX, ACSS1, TSFM, NDUFA12, MRPL51, HSPA9, AKAP10, NIF3L1, GATD3, CYB5A, SLC16A11, SLC25A42, OCIAD1, TMEM205, NDUFB8, PTCD2, AFG3L2, ISCA2, STOML2, CCDC90B, MRPS2, HTRA2, LYRM2, PICK1, ISOC2, YBEY, HADHA, SLC25A29, GADD45GIP1, ACOX3, COA8, TDRKH, UQCRB, DCAKD, SLC25A32, ATP5MF, BCL2L2, MT-ND4, ACAA1, MRPS27, GFER, DUSP26, ABCA9, SPATA20, TRMT1, ATP5F1D, VARS2, FKBP10, SLC25A51, SIRT5, CRY1, MIPEP, MT-CO1, FASTKD5, MRPL41, HADH, MPV17L2, MTRES1, CISD2, CASP8, NT5DC2, NDUFAF5, LIAS, COX5B, PYURF, GATB, TIMM8B, ACOT13, ATIC, NDUFC2, VWA8, PUS1, NUDT5, TXNRD2, CKMT2, MGST3, HSDL1, CCDC51, PHB2, SDHC, SDHAF3, PTS, PARS2, ARF5, GLS, PMPCA, DGLUCY, HIBADH, GPX1, PLPBP, SCO2, ALKBH7, CLPB, DNA2, SLC30A9, DUS2, MT-CYB, CROT, DNAJC28, SUGCT, TIMCC, TOP1MT, DHRS7B, GFM1, FABP1, YME1L1, ACADL, BCKDHA, RMND1, OGG1, AGXT2, TSTD3P, ACSM5, RMDN3, ABCB10, TSPO, NDUFA3, MRPL9, MSRA, ISCU, MGARP, MTFMT, SPR, HDHD5, FDPS, TIMM29, NDUFA8, MRPL17, SLC25A11, NDUFS5, ABCB6, HK1, LONP1, MRPL1, RPS14, HOGA1, FASTKD3, PDPR, CPT1C, ACAD10, GSTZ1, THEM4, HIBCH, MMADHC, MRPS6, NAXD, MRPL54, THNSL1, ACSM2A, SLC22A4, SLC25A26, C5orf63, TMEM14C, MCU, MRPS7, PRORP, MTERF2, HARS2, NDUFS4, FAHD1, COX6C, FASN, CHCHD3, ABHD11, HSD17B10, ACSL6, ABCB7, NBR1, SQOR, AK3, MACROD1, GCDH, WARS2, ECHDC1, CS, GSR, PISD, PSMA6, PCK2, MRPS5, PCCB, GRHPR, BNIP3, QRSL1, CYP27A1, GK, PIF1, AMACR, OCIAD2, FLAD1, ACOT2, MPST, HIGD1A, SPG7, UCP1, SLC25A23, UQCC1, MICOS10, SLC25A38, OPA1, PRELID3B, ALDH1B1, AGMAT, GPI, MTHFD1, MRPL32, SLC25A13, BCS1L, ECHDC2, CISD1, SLC25A4, MRPS17, MRM2, ALDH7A1, MRPL58, TXNDC12, PRSS35, NDUFA7, SFXN4, SDHB, ACSF3, MRPL42, PDSS1, PRELID3A, MCUR1, ETFB, MRPS15, HSPE1, NIPSNAP3B, SLC25A3, ETFDH, MCCC2, LYRM4, SLC25A53, SDR39U1, MRPL38, BCKDK, ACADS, MAVS, SOD1, NDUFB5, PAICS, NSUN3, OXSM, SLC25A46, PDSS2, RAB24, IVD, CA5B, HEBP1, MRPS11, MRRF, NDUFAF6, FXN, NDUFB2, ACOT7, DDX28, TMEM186, PDP1, TCIRG1, ACP6, DBT, MRPS33, COX8A, NDUFS1, MT-ATP6, POLDIP2, C15orf40, NTHL1, TIMM21, SUCLG1, PI4KA, TMEM11, LACTB2, LETMD1, TOMM7, AASS, CRLS1, HSPD1, RPS18, ERAL1, TIMM13, ACAD11, AGR2, BPHL, ALDH1L2, MRPL23, LIPT2, AFG1L, STAR, POLG, MT-ND1, OXCT1, AIFM1, MRPS31, CHCHD2, LIPT1, AKAP1, SELENOO, NUDT19, GATC, FPGS, PPM1K, PMPCB, DTYMK, TKT, ATP5MJ, PNPT1, ALDH1L1, CHDH, PRODH, CYCS, D2HGDH, NDUFS2, GUK1, MICU1, EXOG, NDUFA11, CHCHD6, MRPS24, TMBIM4, ACAT1, MRPL40, FIS1, SURF1, AGXT, TMEM143, ATP5MG, NFS1, SLC25A24, SMDT1, MCAT, ANGEL2, APOOL, FOXRED1, ETHE1, PNPO, BOLA3, RPUSD4, FKBP8, NAGS, MRPL57, SLC25A34, MRPS30, MRPL50, SLC25A20, TIMM23, SLC25A12, COX11, FDX2, ACOT9, TTC19, EHHADH, ATP5PD, VDAC1, COX17, PNPLA8, ACAD8, CDC25C, ABCD2, ATP5MC1, MTHFD2L, UQCRQ, LACTB, MDH1, COMT, COX7A2, ABCD3, MDH2, MTO1, MCEE, SLC25A33, ALDH9A1, CHCHD10, SLC25A39, COQ9, LARS2, OXNAD1, MYG1, ALDH2, CYB5R2, SSBP1, UQCR10, NOA1, MFN1, NCOA4, TXN2, ACSM1, NDUFC1, ATP5PF, MGME1, NDUFA13, SLC25A19, TFB2M, COX6B2, LYPLAL1, MTARC2, SLC25A43, DHRS1, MTHFD2, CCT7, ARMC10, SLC30A6, RPUSD3, MSRB2, CBR4, GCSH, APOO, CEP89, TST, MRPS9, MTFR1, TOMM70, KIF1B, COX6A1, PTCD3, PDE12, NUDT6, ACCS, SLC25A35, ACSL1, COX14, DLD, PRXL2A, CPT2, MT-ND2, NADK2, FASTKD2, DHTKD1, CHCHD4, ADCK2, AUH, ACADVL, VDAC2, MTIF2, MTFR1L, MRPL12, KYAT3, NIT1, HCCS, GPAM, GAPDH, ETFA, MLH1, DMAC2, MRPL49, HINT2, NDUFAF8, DHX30, PYCR1, PACSIN2, MTERF1, TIMMDC1, FTMT, NDUFAF4, ATP5MC3, IDI1, NIPSNAP1, HADHB, RCN2, TIMM17B, ALDH4A1, PPTC7, NT5DC3, MOCS1, HMBS, PET100, TRUB2, PET117, GSTK1, TYSND1, NME6, MRPL39, NDUFAF7, SLC25A27, METAP1D, IDH3G, ARG2, MRPL55, GLOD4, NDUFV1, CHCHD5, HSPB7, MRPS18C, COQ10A, NIT2, PTRH1, SLC25A47, CLPX, IDH1, ACSF2, BCL2L13, NT5M, ALKBH1, THG1L, MRPS10, UQCRC1, NT5C, TFB1M, METTL8, MICU2, ECI1, LYRM9, PXMP2, ECHDC3, HAO2, MIMS1, AGPAT5, DNAJC4, HSD17B4, NDUFA9, MRM1, MPV17L, WDR81, PDK4, NDUFAF1, COX7A2L, COXFA4L3, ALDH18A1, ATAD3A, RAB11FIP5, MIEF1, ROMO1, DNLZ, NDUFAF3, RHOT1, MRPS35, ACADSB, MRPL35, ABCA13, SDHAF4, IARS2, PANK2, SLC25A36, GLS2, ATP5MK, UQCRC2
Column: 41531_2024_707_MOESM3_ESM.txt--Symbol; 41531_2024_707_MOESM4_ESM.txt--Symbol

Paper: PMC11058849
